Source: Rummagene, which extracts columns of genes from supplementary tables. Genes are given as human symbols even where the study used another organism, and not in the table's order.

Genes (1759): AAAS, AAMP, AASDH, AASS, AATF, ABCA1, ABCB5, ABCB7, ABCB9, ABCC10, ABCD2, ABCD3, ABCD4, ABCF2, ABCF3, ABCG1, ABCG2, ABCG8, ABHD17B, ABHD3, ABHD4, ABHD6, ABTB1, ACAA1, ACACA, ACAD8, ACAP3, ACAT1, ACBD6, ACER3, ACLY, ACOT8, ACOT9, ACOX1, ACOXL, ACP7, ACSF2, ACSF3, ACSL1, ACSL4, ACSM4, ACSS2, ACTC1, ACTL6A, ACY1, ACYP2, ADAT1, ADAT2, ADCK1, ADCK2, ADH5, ADK, ADPRM, ADRM1, AEN, AFG1L, AGFG2, AGO2, AGO3, AGXT2, AHCY, AHSA1, AIFM2, AIFM3, AIMP1, AKT2, ALDH18A1, ALDH1A1, ALDH2, ALDH5A1, ALDOA, ALG1, ALG11, ALG12, ALG13, ALG14, ALG3, ALG5, ALG6, ALG8, ALG9, AMBRA1, AMPD2, AMT, ANAPC10, ANAPC11, ANAPC5, ANKRD10, ANKRD29, ANKRD36B, ANKRD44, ANKRD54, ANO8, ANXA7, AP1G1, AP1M1, AP1S2, AP2A1, AP2B1, AP2M1, AP2S1, AP3B2, AP3D1, AP3M1, AP4E1, AP4M1, AP4S1, APEH, APEX1, APEX2, APH1B, API5, APMAP, APOD, AQP1, AQP4, AQP7, AQR, ARCN1, ARF1, ARFGEF1, ARGLU1, ARIH2, ARL1, ARL2, ARL3, ARL5A, ARL8B, ARMC6, ARMC7, ARMC8, ARPC2, ARPC3, ARPC5, ARV1, ASAH2, ASCC1, ASF1B, ASL, ASNS, ASPG, ASPM, ATAD1, ATAD3A, ATE1, ATG12, ATG16L1, ATG3, ATG4A, ATG5, ATG7, ATG9A, ATM, ATP23, ATP2B3, ATP5PO, ATP6V0A1, ATP6V1D, ATP6V1F, ATP6V1H, ATP8A2, ATR, ATRX, ATXN10, AURKA, AVIL, BABAM2, BCAS2, BCAT1, BCCIP, BECN1, BHMT, BLVRB, BMS1, BNIP1, BOLA1, BOP1, BPI, BRAP, BRIP1, BRIX1, BROX, BRWD1, BTAF1, BTF3, BUB3, BUD13, BUD31, BZW2, C1D, C1orf35, C9orf85, CA12, CA6, CAB39, CALR, CALU, CAMK1D, CAMK2D, CAMKK2, CAND1, CAP1, CAPZB, CARM1, CARS1, CASD1, CBR1, CBR4, CBS, CCDC40, CCDC93, CCN6, CCNA1, CCNB2, CCNC, CCNH, CCNK, CCNL2, CCT6A, CDC16, CDC20, CDC23, CDC27, CDC40, CDC50A, CDC5L, CDC6, CDC73, CDIPT, CDK3, CDK5RAP1, CDK7, CDK9, CDS1, CEBPZ, CELF2, CELF3, CEPT1, CERS2, CETN1, CFAP100, CFAP52, CFAP57, CHAC2, CHADL, CHAF1A, CHD1L, CHD2, CHD4, CHDH, CHID1, CHIT1, CHKB, CHMP3, CHMP5, CHMP6, CHMP7, CHN2, CHTF8, CIAO3, CIAPIN1, CISD1, CISD2, CKAP5, CKS1B, CLASRP, CLCN6, CLCN7, CLIC1, CLK4, CLP1, CLPP, CLPTM1, CLPX, CMBL, CMSS1, CNBP, CNDP2, CNGA1, CNGA2, CNNM2, CNOT1, CNOT10, CNOT2, CNOT3, CNOT6, CNOT7, CNOT9, COG1, COG2, COG3, COG4, COG5, COG6, COG7, COG8, COMMD2, COMT, COP1, COPA, COPB1, COPB2, COPE, COPG1, COPS4, COPS5, COPS6, COPS7B, COPS8, COPZ1, COQ2, COQ3, COQ4, COQ5, COQ6, COQ8B, COQ9, COX10, COX11, COX15, COX17, COX19, COX5B, CPN2, CPQ, CPSF1, CPSF2, CPSF3, CPVL, CRBN, CRCP, CREG2, CRIPT, CRLS1, CRNKL1, CRTAC1, CRY1, CSE1L, CSK, CSN2, CSN3, CSRP3, CSTF1, CSTF3, CTBP2, CTDP1, CTDSP2, CTH, CTNS, CTR9, CTSA, CTSE, CTSH, CTU1, CTU2, CUL3, CUL4B, CUTA, CUTC, CWC15, CWC22, CWF19L1, CWF19L2, CYB5A, CYB5R4, CYCS, CYFIP2, DAD1, DARS2, DAZ2, DBR1, DCAF1, DCAF11, DCAF7, DCAKD, DCK, DCP2, DCTD, DCUN1D2, DDAH1, DDB1, DDC, DDHD1, DDOST, DDX10, DDX11, DDX18, DDX21, DDX23, DDX24, DDX27, DDX31, DDX3X, DDX41, DDX46, DDX47, DDX49, DDX51, DDX54, DDX55, DDX56, DDX59, DDX6, DECR2, DEGS1, DENND1B, DENR, DERL2, DET1, DGKH, DHCR7, DHDDS, DHDH, DHRS4, DHRS7, DHX15, DHX35, DHX36, DHX37, DHX38, DHX57, DIMT1, DIS3, DLD, DLEC1, DNAAF10, DNAI3, DNAI4, DNAI7, DNAJA3, DNAJC19, DNAJC2, DNM1L, DNMT1, DNPEP, DOCK6, DOCK7, DOHH, DPAGT1, DPH1, DPH2, DPH5, DPH7, DPM1, DPM2, DPP3, DPP8, DPYS, DR1, DRC11, DRC4, DRG1, DSCC1, DTD1, DTWD2, DTX1, DTYMK, DUS1L, DUS2, DUS3L, DUSP10, DUSP4, DXO, DYRK4, E2F2, EAPP, EBNA1BP2, ECE2, ECH1, EDC4, EDEM2, EDF1, EED, EEF1B2, EEF1G, EEF2, EHD1, EI24, EIF1B, EIF2A, EIF3A, EIF3B, EIF3C, EIF3D, EIF3E, EIF3F, EIF3G, EIF3H, EIF3I, EIF3K, EIF3L, EIF3M, EIF4E, EIF4E2, ELOC, ELOF1, ELP1, ELP2, ELP3, EMC1, EMC2, EMG1, ENDOU, ENGASE, ENKUR, ENPP4, ENY2, ERCC1, ERCC2, ERCC3, ERCC4, ERCC5, ERCC6, ERCC8, ERH, ERMP1, ERO1B, ESCO2, ESF1, ESYT1, ESYT2, ESYT3, ETFA, ETFB, ETHE1, ETNK1, EXD3, EXO1, EXO5, EXOC1, EXOC2, EXOC3, EXOC4, EXOC5, EXOC6, EXOC7, EXOC8, EXOSC9, EXT2, EXTL2, EYA3, FA2H, FADS1, FADS3, FAF2, FANCI, FANCL, FASTKD4, FBXL20, FBXL6, FBXO3, FCF1, FCSK, FDPS, FECH, FEM1C, FEN1, FGGY, FIG4, FIS1, FKBP2, FKBP4, FKBP6, FKBP7, FMNL3, FMO2, FNTA, FNTB, FPGS, FPGT, FRYL, FTSJ1, FUT9, FZR1, G3BP1, G6PD, GAA, GALE, GALK2, GALM, GALT, GANAB, GART, GATB, GATD1, GBA2, GBF1, GBP1, GCAT, GCDH, GCK, GCNT2, GCSH, GDAP2, GDI1, GET3, GFM1, GFPT2, GGACT, GGH, GGT1, GINS3, GINS4, GK, GLDC, GLIPR1L1, GLOD4, GLOD5, GLRX2, GLRX3, GLRX5, GLTP, GLYR1, GMDS, GMPPA, GMPPB, GMPS, GNAT2, GNB1L, GNL3L, GNPNAT1, GOLT1B, GOSR1, GOSR2, GPAA1, GPAT3, GPATCH11, GPD1L, GPD2, GPHN, GPN1, GPN3, GPR107, GPS1, GPX4, GRHPR, GRIK1, GRIK3, GRWD1, GSK3B, GSPT2, GSTA1, GSTK1, GSTO1, GSTP1, GSTT2, GSTZ1, GTF2B, GTF2H3, GTF3C5, GTPBP3, GTPBP4, GTPBP6, GUCD1, GUF1, H2AX, H2AZ1, H2BC12L, HACD2, HACE1, HACL1, HAGH, HAO1, HAT1, HAUS1, HAUS3, HCN3, HDAC1, HDDC2, HDHD3, HDHD5, HEBP2, HELLS, HEMK1, HERC3, HEXB, HFM1, HGD, HGSNAT, HHATL, HHIPL1, HIBCH, HINT1, HINT2, HINT3, HIRA, HLTF, HM13, HMGCL, HMGCLL1, HORMAD1, HPRT1, HPSE, HSCB, HSF1, HSPA5, HSPA9, HTR5A, HTRA3, HUWE1, HYDIN, HYOU1, IAH1, IBTK, ICMT, IDE, IDH3A, IDH3B, IDI1, IFI30, IFIH1, IFRD1, IFT122, IFT20, IFT52, IFT54, IFT57, IFT80, IFT88, IGBP1, IK, IL3RA, IMP3, IMP4, IMPA2, ING3, INPP5B, INPP5J, INTS9, IPMK, IPO11, IPO4, IPO5, IPO7, IPO9, IPPK, IRAK4, ISCA1, ISCA2, ISCU, ISY1, ISYNA1, ITPA, ITPK1, IVD, IWS1, JMJD7, KAT8, KATNAL2, KCNAB1, KCNJ14, KCNK6, KDM1A, KDM5A, KDM8, KDSR, KHDC4, KHK, KIAA0930, KIF11, KIF19, KIF2A, KIF3A, KIF4A, KIF9, KIN, KLHDC3, KLHL12, KLHL2, KMO, KPNB1, KRI1, KRR1, LACTB, LARP1B, LARP7, LARS1, LBR, LCMT1, LCTL, LDAH, LDHB, LDHD, LETM2, LGMN, LGR5, LGSN, LIAS, LIPB, LIPK, LONP2, LPIN2, LRPPRC, LRRC9, LRRK1, LSG1, LSM1, LSM10, LSM12, LSM2, LSM3, LSM5, LSM6, LSM8, LUC7L3, MAEA, MAF1, MAGOHB, MAK16, MAN2A2, MAN2B1, MANBA, MAP3K19, MAP3K7, MAPDA, MAT2B, MAU2, MCAT, MCCC1, MCCC2, MCEE, MCM2, MCM3, MCM4, MCM5, MCM6, MCM7, MCM8, MCM9, MCMBP, MCTP1, MCTS1, MCUB, MECR, MED10, MED22, MED31, MED6, MEMO1, METTL13, METTL17, METTL21A, MFAP1, MFSD12, MGAT1, MGAT2, MGLL, MGRN1, MGST3, MIF, MIOX, MIPEP, MLH1, MLH3, MLST8, MMP2, MMP9, MND1, MOCOS, MOCS1, MOCS3, MOGS, MOK, MON1B, MON2, MORC2, MORF4L1, MORN1, MORN2, MORN3, MPC1, MPHOSPH10, MPV17, MRE11, MRI1, MRM1, MRPL22, MRPL33, MRPL43, MRS2, MRTO4, MSH2, MSH3, MSH4, MSH6, MSI2, MSMO1, MSRA, MSRB3, MSTO1, MT-CO1, MT-CO2, MTARC1, MTG1, MTHFD2, MTHFS, MTMR2, MTOR, MTX2, MUL1, MUS81, MUSK, MUTYH, MX1, MYG1, MYO5B, NAA10, NAA15, NAA35, NAA40, NAA50, NAA60, NABP1, NADK, NAGA, NAGK, NANP, NAPRT, NASP, NAT10, NAXD, NBAS, NBEA, NCBP1, NCKAP1, NCLN, NCS1, NDC80, NDOR1, NDRG3, NDUFAF1, NDUFV2, NEDD1, NEK2, NENF, NFS1, NFU1, NFX1, NFXL1, NFYB, NGB, NGLY1, NHP2, NIFK, NIP7, NIPA2, NLE1, NMD3, NME7, NME9, NMT1, NOB1, NOC2L, NOC3L, NOL10, NOL6, NOMO3, NOP10, NOP56, NOP58, NOSIP, NOTUM, NOX1, NPC1, NPHP3, NPL, NPLOC4, NRBP1, NSA2, NSD2, NSDHL, NSF, NSMCE4A, NSUN5, NSUN6, NTHL1, NTRK3, NUB1, NUBP1, NUBPL, NUDC, NUDT21, NUDT4, NUDT6, NUDT7, NUP85, NUP88, NUP93, NUP98, NUTF2, NVL, OAT, OCA2, ODR4, OGFOD2, OGG1, OGT, OLA1, OMA1, OPA3, OPLAH, ORC2, ORC3, ORC4, ORC6, OSBP2, OSBPL1A, OSBPL2, OSGEP, OTC, OTOA, OTUB1, OXA1L, OXR1, OXSM, OXSR1, P4HB, P4HTM, PA2G4, PABPC1, PABPC4, PABPC5, PABPN1, PACRG, PAF1, PALD1, PAM16, PAN2, PANK1, PANK4, PARN, PARP1, PARP2, PAXBP1, PBLD, PCBP2, PCBP3, PCID2, PCMT1, PCNA, PCYOX1, PDCD11, PDCD2, PDCD5, PDCD6, PDCL3, PDIA4, PDIA6, PDK2, PDK4, PDP2, PDS5B, PDXK, PEBP1, PEF1, PELO, PEPD, PES1, PEX1, PEX10, PEX12, PEX16, PEX2, PEX3, PEX5, PEX6, PEX7, PFDN1, PFDN2, PFDN4, PFDN5, PFDN6, PFKFB3, PGAM2, PGAP3, PGK1, PGM1, PGM3, PGP, PHB1, PHB2, PHF5A, PHGDH, PHPT1, PI4KA, PIGA, PIGB, PIGC, PIGG, PIGK, PIGL, PIGM, PIGN, PIGO, PIGS, PIGT, PIGU, PIGV, PIGW, PIN1, PIN4, PIR, PISD, PITRM1, PLCD3, PLD1, PLPBP, PLRG1, PMM2, PMPCB, PMS2, PNO1, PNPO, PNPT1, POLH, POLR1C, POLR1D, POLR2A, POLR2B, POLR2C, POLR2D, POLR2F, POLR2G, POLR2I, POLR3A, POLR3B, POLR3C, POLR3D, POLR3E, POLR3F, POLR3H, POLR3K, POMP, POP1, POP4, POP5, PPCS, PPIC, PPID, PPIH, PPIL1, PPIL2, PPIL3, PPIL4, PPIP5K1, PPM1G, PPM1L, PPME1, PPOX, PPP1CB, PPP1R7, PPP2R2A, PPP2R3A, PPP3R1, PPP4C, PPP4R4, PPP5C, PPP6R3, PPT1, PPTC7, PPWD1, PQBP1, PRC1, PRCC, PRDX2, PRDX5, PRDX6, PREB, PRELID3B, PRIM2, PRKAG1, PRKDC, PRMT1, PRPF18, PRPF19, PRPF3, PRPF31, PRPF40A, PRPS1, PRSS16, PSMC3IP, PSMD1, PSMD10, PSMD14, PSMD2, PSMD3, PSMD6, PSMD9, PSMG2, PSMG3, PSMG4, PTBP1, PTBP2, PTCD1, PTCH2, PTGES2, PTGR1, PTGR3, PTH2, PTK2, PTPA, PTPN2, PUS10, PUS3, PUS7, PUSL1, PWP1, PWP2, PYCR2, PYGM, PYM1, QRSL1, QSOX1, RAB18, RAB1A, RAB21, RAB2A, RAB5C, RAB5IF, RAB6A, RAB7A, RAB8A, RAB8B, RAC1, RACK1, RAD1, RAD17, RAD21L1, RAD9A, RAF1, RAN, RANGRF, RBBP4, RBBP5, RBKS, RBL2, RBM19, RBM22, RBM26, RBM3, RBM39, RBM41, RBM5, RBM8A, RBPMS, RBX1, RCC2, RCE1, RDH13, RDH5, RDH8, RECQL, RECQL4, REEP1, REEP6, RELCH, RER1, REV3L, RFC1, RFC2, RFC3, RFC4, RFC5, RFK, RFT1, RFWD3, RGN, RGS11, RHOT1, RIC1, RIDA, RINT1, RIOK1, RIOX2, RLBP1, RNASE8, RNF10, RNF13, RNF14, RNF20, RNF32, RNF40, RNFT2, ROR2, RPA2, RPAP1, RPAP3, RPE, RPE65, RPF1, RPF2, RPIA, RPL14, RPN1, RPN2, RPP30, RPS24, RPS6KB1, RPTOR, RRM1, RRN3, RRP12, RRS1, RSAD1, RSL24D1, RSPH3, RTEL1, RTF1, RTF2, RTN3, RTN4, RWDD4, SAC3D1, SACM1L, SAE1, SAMM50, SAP18, SAR1B, SART3, SASS6, SAT2, SBDS, SC5D, SCAI, SCD5, SCFD1, SCFD2, SCNM1, SCO1, SCPEP1, SCYL1, SCYL2, SDF2, SDR39U1, SEC13, SEC22C, SEC24B, SEC63, SEH1L, SENP8, SERF2, SERP2, SET, SETD3, SETD4, SETD7, SF3A1, SF3A3, SF3B1, SF3B2, SF3B3, SF3B5, SFXN5, SGPL1, SGPP1, SH3GL2, SH3YL1, SHOC2, SHPK, SHPRH, SIN3A, SIRT4, SIRT5, SIRT6, SKA1, SKIC3, SKIC8, SKP1, SLC10A2, SLC11A2, SLC12A5, SLC15A2, SLC25A16, SLC25A17, SLC25A25, SLC25A26, SLC25A27, SLC25A28, SLC25A3, SLC25A32, SLC25A39, SLC25A6, SLC2A1, SLC30A2, SLC30A3, SLC30A7, SLC30A9, SLC32A1, SLC35F5, SLC36A3, SLC37A2, SLC44A5, SLC45A1, SLC47A2, SLC4A11, SLC50A1, SLC61A1, SLC66A1, SLC8A1, SLC8B1, SLC9D1, SLU7, SMC1A, SMC2, SMC4, SMC5, SMC6, SMG9, SMNDC1, SMUG1, SMYD2, SMYD5, SNAP25, SNAPC3, SND1, SNF8, SNRNP25, SNRNP70, SNRPA, SNRPB, SNRPD2, SNRPD3, SNW1, SNX1, SNX13, SNX2, SOFU1, SPAG1, SPAG16, SPAG6, SPART, SPAST, SPCS1, SPCS2, SPCS3, SPEF1, SPG21, SPHK2, SPNS1, SPO11, SPOP, SPPL3, SRCAP, SRP14, SRP19, SRP54, SRP68, SRP72, SRPK1, SRPK2, SRPRA, SRPRB, SRR, SRRT, SRSF1, SRSF7, SRXN1, SSBP1, SSNA1, SSPN, SSRP1, SSU72, SSX2IP, ST3GAL6, STAG1, STK16, STK24, STRAP, STT3A, STUB1, STX16, STX18, STX1A, STX2, STX5, STX6, STX7, SUCLA2, SUCO, SUMO3, SUN3, SUOX, SUPT20H, SUPT4H1, SUPT5H, SUPT6H, SUPV3L1, SURF1, SUV39H2, SUZ12, SV2C, SVOPL, SYF2, SYK, SYNM, SYS1, SYT7, SYVN1, TAF10, TAF12, TAF13, TAF2, TAF5L, TAF6, TAPT1, TASP1, TBC1D13, TBC1D16, TBCB, TBCC, TBCE, TBL1X, TBL2, TBL3, TBP, TCF25, TECR, TELO2, TEX11, TFDP2, TGDS, THADA, THAP4, THOC1, THOC2, THOC3, THOC5, THOC7, THOP1, THYN1, TIAL1, TIE1, TIMM10, TIMM13, TIMM9, TIPIN, TIPRL, TKT, TKTL2, TLK2, TLR9, TM9SF4, TMBIM6, TMCO1, TMED2, TMEM18, TMEM222, TMEM234, TMEM63B, TMEM64, TMF1, TNPO1, TNPO3, TOP1, TOP2B, TOP3A, TOP3B, TP53RK, TPCN1, TPH1, TPK1, TPP2, TPRKB, TPTE, TRABD, TRAF7, TRAPPC13, TRAPPC8, TRDMT1, TREH, TRIT1, TRMT1, TRMT11, TRMT5, TRMT61A, TRMU, TRRAP, TSFM, TSR1, TSR2, TSTD2, TTC13, TTC27, TTC29, TTC38, TTC39A, TTC39C, TTC5, TTC7A, TTLL9, TUBE1, TUBGCP4, TUFM, TULP3, TWNK, TXK, TXLNG, TXNL1, TXNRD1, TYRP1, U2AF1, U2AF2, U2SURP, UAP1, UBA1, UBA3, UBA5, UBAC2, UBE2A, UBE2C, UBE2H, UBE2I, UBE2J2, UBE2K, UBE2M, UBE2N, UBE2O, UBE2S, UBE2T, UBE2V1, UBE2W, UBE3B, UBE3C, UBE4B, UBL5, UBR3, UBR4, UBR7, UCHL3, UCHL5, UCK2, UCKL1, UCP3, UFC1, UFD1, UFM1, UFSP2, UGDH, UGP2, UGT1A6, UHRF1, ULK4, UNC50, UNC93A, UNG, UPB1, UPF1, UPF2, UQCC1, UQCRB, URM1, USO1, USP46, USP5, UTP11, UTP14A, UTP15, UTP18, UTP20, UTP23, UTP25, UTP3, UTP4, UTP6, UXS1, UXT, VAC14, VAMP7, VBP1, VDAC2, VPS11, VPS13D, VPS16, VPS18, VPS25, VPS26C, VPS28, VPS29, VPS35, VPS36, VPS39, VPS45, VPS4B, VPS51, VPS52, VPS53, VPS54, VPS72, VPS8, VTA1, VTI1A, WDFY1, WDFY3, WDR12, WDR13, WDR18, WDR19, WDR20, WDR25, WDR26, WDR3, WDR36, WDR43, WDR44, WDR45B, WDR47, WDR48, WDR5, WDR53, WDR55, WDR64, WDR70, WDR75, WDR82, WDR83, WDR89, WDTC1, WEE2, WIPI2, WRAP53, WRAP73, WRN, WRNIP1, WWOX, XAB2, XDH, XPC, XPO1, XPO4, XPO5, XPO7, XPOT, XPR1, XRCC2, XRCC6, XYLB, YIF1B, YIPF1, YIPF5, YKT6, YME1L1, YOD1, YPEL2, YPEL4, YRDC, ZCRB1, ZDHHC12, ZDHHC3, ZFAND2B, ZFAND5, ZGPAT, ZIC2, ZMAT2, ZMAT5, ZMPSTE24, ZNF511, ZNF598, ZNG1B, ZPR1
Column: 12859_2015_524_MOESM3_ESM.xlsx-Human-Gene_Symbol

Paper: PMC4384322
